Source: Rummagene, which extracts columns of genes from supplementary tables. Genes are given as human symbols even where the study used another organism, and not in the table's order.

Genes (7): HLA-F, HLA-B, HLA-DPB1, HLA-A, HLA-G, HLA-C, HFE
Column: Table_3.XLSX-Planilha1-Unnamed_1
Caption: from WES data for each individual, along with non-classic HLA-G, HLA-E, and HLA-F alleles (**Supplementary Table 3**)  Distribution of HLA alleles predicted from exomes of 6 patients with CHIKV-related CNS IDD and 6 patients with CHIKV without IDD  Click here for additional data file

Genes (29): APOA5, ACKR1, NDST1, MYO7A, LDLR, DUOX2, KMT2A, EPHX2, BCHE, CRB2, F7, GLUD2, TLR2, DHODH, TK2, CTDP1, PKHD1, COL7A1, HNMT, TYK2, PPARA, FRZB, MBL2, POMT2, MS4A2, MBP, HFE, GJB2, MYO15A
Column: Table_2.XLSX-Table_XX-Gene
Caption: ClinVar recommendations. In total, a set of 30 promising variants was defined (Figure 2, **Supplementary Table 2**)  Pathogenic profile variants identified by whole-exome sequencing analysis  Click here for additional data file

Paper: PMC8010313
